Paper: PMC5516853 (part 6 of 9)
Gene lists read by software from the paper's tables and supplementary files (Rummagene). Names were converted to human gene symbols, whatever the organism studied; row order is not kept.

Column: npjsba20161-s3.xls-Sheet1-Unnamed_42
Caption: The feature-selected genes that switch activity between groups at each transition are listed in **Supplementary Table S2**  Click here for additional data file
Genes (1239): ABAT ABCA1 ABCC2 ABCC6 ABCC8 ABCG2 ABCG5 ABHD16A ABLIM1 ABLIM3 ACAP1 ACHE ACKR1 ACKR3 ACOX2 ACRBP ACSL5 ACSM3 ADA2 ADAM11 ADAM19 ADAM22 ADAM28 ADAMTS15 ADAMTS6 ADAMTS9 ADAMTSL1 ADAMTSL2 ADGRF4 ADGRG1 ADH4 ADH6 ADIRF ADRB1 ADSS1 AFAP1L2 AFMID AGFG2 AGR2 AHDC1 AHNAK AHNAK2 AIF1 AKAP3 AKR1C1 ALAS2 ALDH3B2 ALDH6A1 ALDOB ALOX15 ANG ANGPTL4 ANK1 ANK3 ANKRD60 ANKRD9 ANKS4B ANPEP ANXA10 ANXA13 AP1M2 AP3B2 APBB1IP APOA1 APOA5 APOC2 APOH APOM AQP3 AQP5 AQP7 ARFGEF2 ARHGAP18 ARHGAP22 ARHGAP27 ARHGAP30 ARHGDIB ARHGEF16 ARID5B ARL14 ARRB1 ARRB2 ARRDC1 ARVCF ARX ATAD2 ATF5 ATP1A2 ATP2A3 ATP8A2 ATP8B3 AURKB AXIN2 BAALC BAIAP2L2 BAIAP3 BBOF1 BBS1 BCL11A BCL2A1 BCL2L1 BCL2L10 BCL2L15 BDKRB2 BEAN1 BEND4 BEND5 BIN1 BMP1 BMP2 BNC2 BOC BOK BPIFB1 BPIFB4 BRF1 BST1 BST2 BUD23 C10orf53 C10orf90 C11orf86 C14orf180 C16orf89 C19orf73 C1S C1orf116 C1orf94 C21orf58 C3 C3orf52 C4BPA C4BPB C5 C5orf46 C9orf152 CA9 CABP1 CABYR CACHD1 CACNA1D CACNA1H CACNB2 CACNG1 CACNG4 CADM3 CADM4 CALCR CALHM2 CALHM3 CAMK1G CAMK2B CAMK2D CAMKK1 CAMTA1 CAPG CAPN13 CASQ2 CBARP CBY2 CCBE1 CCDC106 CCDC13 CCDC138 CCDC157 CCDC159 CCDC169 CCDC3 CCDC80 CCL16 CCL20 CCL22 CCL26 CCN1 CCNE2 CD276 CD5 CD7 CD74 CD84 CD9 CDH1 CDH11 CDH12 CDH2 CDHR5 CDK14 CDKN1C CDX4 CEACAM1 CEACAM6 CEACAM7 CEBPD CELF3 CENPM CEP41 CFAP157 CFAP43 CFAP96 CFI CGN CHN2 CHP2 CHRDL2 CHRNA3 CHRNE CHST11 CIB2 CILP2 CITED2 CLCA1 CLCN5 CLCNKB CLDN2 CLDN7 CLEC4E CLIC3 CLMB CLMP CMTM3 CNKSR3 CNN1 CNTN1 CNTN2 CNTNAP1 CNTNAP2 CNTROB COG1 COL15A1 COL1A1 COL22A1 COL25A1 COL4A1 COL4A2 COL5A1 COL5A3 COL6A3 COL9A1 CORO2B COXFA4L3 CP CPB1 CPT1A CPT1C CPVL CPXM2 CRACDL CRB1 CREB5 CRLF2 CRX CRYAB CRYBA2 CRYBB1 CRYM CSF1 CSPG5 CST1 CST2 CST4 CTHRC1 CTLA4 CTTNBP2 CXCL12 CXCL2 CXCL3 CXCL5 CXCR4 CYGB CYP1B1 CYP27C1 CYP2S1 CYP3A5 CYP3A7 CYP4F11 CYP4F2 CYP4F3 CYRIA CYTIP DAAM1 DAB1 DACT1 DAZL DBF4B DCAF1 DCANP1 DCDC2 DDA1 DDC DDX4 DDX49 DEFB1 DEFB121 DEPP1 DEPTOR DGKQ DHDH DHRS2 DHRS3 DHRS7C DHX8 DISP2 DKK2 DKK3 DKKL1 DLC1 DLEC1 DLG4 DLGAP2 DLL1 DMPK DNAH1 DNAH10 DNAH11 DNAH6 DNAI2 DNAI3 DNAJA4 DNAJB5 DNASE1 DOCK10 DOCK2 DOCK4 DPEP2 DPP4 DPT DRD4 DSCC1 DSE DST DUSP10 DUSP6 DUX1 DYNLT5 E2F1 EBF1 EBF2 EDNRB EEF1AKMT2 EEIG1 EFCAB6 EFEMP1 EGFR EGR2 EGR4 EHF EIF2AK3 EIF4E ELANE ELF3 ELK1 EML3 EMP1 EMP2 ENO3 ENPP1 EPB41L2 EPB41L4B EPB42 EPHA4 EPHA8 EPHB1 EPHB2 EPN3 EPPK1 EPS8L3 ERBB3 EREG ESAM ESCO2 EVA1C EXD3 EXOC3L4 EYA1 EZHIP F13A1 F2RL2 F2RL3 F3 F5 FA2H FAAP100 FABP4 FAM107A FAM117B FAM170A FAM43A FAM53A FANCB FAT3 FBN1 FBXL18 FBXO32 FBXO41 FCGBP FCHSD1 FFAR1 FGA FGB FGF1 FGFR2 FGFR4 FGG FGL1 FHIP2B FILIP1 FKBP1B FKBP5 FKBP8 FLRT2 FMN2 FMO5 FN1 FNBP1 FOS FOSB FOXA2 FOXE1 FOXN1 FOXP2 FOXRED2 FRMD1 FRMD5 FRMD6 FST FSTL1 FUT6 FYB1 FYN GABRA5 GAL GALNT18 GALNT4 GARIN3 GARIN5B GAS2 GASK1B GATAD2A GC GCAT GFRA1 GFRA2 GFRA3 GFRA4 GGN GGT7 GINS2 GJB1 GLDC GLP1R GLTPD2 GLYAT GMDS GNAS GNG4 GNLY GOLT1A GORASP1 GPAM GPC4 GPC6 GPD1 GPR135 GPR143 GPR52 GPR87 GPRC5B GPRIN1 GPX2 GRAP GRB10 GRIA1 GRIA3 GRIK3 GRIN1 GRIN2C GRIP1 GRM5 GRTP1 GSN GSTA1 GSTM4 GSTT2 GTF2A1 GTPBP1 GULP1 GXYLT2 GYG2 H1-7 H2AX H2BC13 H3C11 HACL2 HAL HAP1 HAS1 HBEGF HDAC5 HELLS HEMK1 HEY2 HGF HHIPL2 HIC2 HIF3A HIPK2 HIVEP3 HJURP HLA-DMB HLA-DPA1 HLA-DQB1 HMCN2 HMOX1 HOPX HOXB13 HOXC12 HOXD10 HOXD11 HOXD13 HPSE2 HRH3 HROB HS3ST3B1 HSD17B14 HSD17B2 HSF2BP HTR3C HTRA3 HYDIN ICAM2 ICOSLG ID2 IDUA IFI30 IFIT1 IFITM2 IGF1 IGFBP1 IGFBP5 IGFBP7 IGFL1 IGFL2 IGL IGLON5 IGSF9B IKZF1 IL11 IL32 IL6R INHBA INHBB INKA2 INPP4B INPP5D INSC INSL3 IQGAP2 ISG20 ISLR ITGA11 ITGA2 ITGB4 ITGB6 ITGB8 ITIH6 IZUMO2 JADE2 JAK3 JARID2 JUN KALRN KANK1 KANK4 KAZALD1 KCNC2 KCNC3 KCNE2 KCNE3 KCNE4 KCNG1 KCNIP3 KCNIP4 KCNJ10 KCNJ16 KCNJ2 KCNJ5 KCNJ6 KCNK7 KCNMA1 KCNN3 KCNN4 KCTD11 KDM6B KEL KHDC3L KHDRBS3 KIAA1217 KIAA1549L KIR2DS2 KIT KITLG KLF9 KLK13 KLK4 KRT6A KRTAP11-1 KRTAP3-1 KRTAP4-12 L1CAM LAMA3 LAMA4 LAMC2 LCE3D LCN2 LDLRAD4 LEFTY2 LGALS13 LGALS2 LGI1 LGR4 LGR5 LHX4 LILRA2 LILRA3 LILRB1 LILRB3 LMCD1 LMF1 LMO7 LOX LOXL2 LPAR5 LPCAT2 LRP1 LRRC69 LRRC8C LRRN3 LSAMP LSP1 LTBP2 LTBP4 LTC4S LTF LY6E LYZ MAF MAFB MAGI1 MAMDC2 MAN1A2 MAOA MAP2 MAP3K10 MAP4K1 MAPK11 MAPK12 MAPK8IP3 MARCO MARVELD3 MBOAT2 MCF2L MCM2 MCM5 MDM2 ME3 MED26 MEX3B MFAP4 MIA2 MICAL2 MITF MLXIP MMAB MME MMP1 MMP10 MMP15 MMP19 MMP2 MMP9 MN1 MOB3B MOG MPRIP MRC2 MROH2A MS4A7 MSI1 MSMB MT1F MT1G MT1H MT1HL1 MT1X MTG2 MTHFR MTMR8 MTNR1B MTSS1 MTUS1 MTUS2 MUC12 MUC13 MUC5AC MUC5B MUCL3 MUSK MVK MYBL2 MYC MYCN MYH11 MYLIP MYLK MYLK2 MYO10 MYO16 MYO1A MYO7B MYOCD MYOZ3 MYRFL NAB1 NACC1 NASP NAV2 NCAPH NCDN NCF2 NCOR2 NCR1 NCR3 NDNF NDST1 NEB NEK6 NELL1 NEUROG2 NFATC1 NFIX NGF NHLH1 NHS NKAIN3 NKAIN4 NKG7 NKX2-1 NKX6-1 NLGN2 NME8 NODAL NOG NOS1 NOS1AP NOX4 NPFF NPFFR1 NPTX1 NPY1R NR0B1 NR1H4 NR3C2 NR4A1 NR4A2 NR5A2 NRCAM NREP NRG1 NRG2 NRROS NRXN2 NRXN3 NSMF NTN5 NTS NTSR2 OBSL1 ODAPH OGDHL OLFML2A OLFML3 OPCML OR51E1 OR51E2 OR7C2 OSBPL7 OSR1 OTUD1 OTUD7A OXCT2 OXR1 P2RY2 P3H2 P3H3 P4HA3 PACSIN1 PARD3B PBX4 PCARE PCDH1 PCDH12 PCDH7 PCDHA3 PCDHAC2 PCDHB13 PCDHGA3 PCDHGC5 PCP4 PDE4A PDGFB PDGFC PDGFD PDGFRL PDILT PDK4 PDLIM4 PDLIM5 PDLIM7 PDPN PEAK1 PEAR1 PEG10 PERM1 PGLYRP1 PGM2L1 PHACTR1 PHIP PI3 PID1 PIGG PIK3AP1 PIK3CD PKD1L2 PKDCC PKDREJ PKHD1 PKHD1L1 PKIA PLA2G5 PLAAT4 PLAC8 PLAT PLCXD2 PLEK2 PLIN5 PLPBP PLPP4 PLSCR2 PLXNA4 PLXNC1 PMEPA1 PODXL POFUT2 POSTN POU2AF3 POU3F3 PPARGC1B PPBP PPFIBP2 PPL PPM1J PPM1N PPP1R12B PPP1R13L PPP1R14A PPP1R14C PPP1R1A PPP1R36 PPP1R3D PRAC2 PRB4 PRDM1 PRDM8 PRELP PREX1 PREX2 PRKCG PRM2 PRPF31 PRR30 PRRX2 PSG3 PSMB8 PSMD4 PTGDR2 PTGER2 PTGER3 PTGS2 PTN PTPN5 PWWP2B R3HDML RAB26 RAB37 RAC3 RAD54L2 RALGPS1 RAPGEFL1 RARRES1 RASGRF2 RASGRP1 RASGRP3 RASL10B RASL11B RASSF1 RASSF4 RAX RBFOX3 RBP4 RCCD1 RCN3 RDH10 RDM1 RECQL4 RET REXO1 RFTN1 RGCC RGR RGS12 RGS3 RGS6 RHBDD1 RHBDL2 RHBG RHCG RHD RHEBL1 RHOB RHOBTB2 RHOD RHOU RIBC1 RIBC2 RIMKLB RIMS1 RIPOR3 RMI2 RNASE3 RNASE4 RNASE6 RNF43 ROBO3 ROCK1 ROR2 RORB RPL13 RS1 RTBDN RTF2 RTN4RL2 RUNX2 S100A2 S100A7 S100A8 S100B S100Z S1PR2 S1PR5 SALL4 SAMM50 SARDH SBF1 SCAMP5 SCARA5 SCG2 SCG5 SCGB1C1 SCGB3A1 SCGB3A2 SCIMP SCN4B SCNN1A SCRN2 SCTR SCUBE3 SDC3 SDK2 SEC14L2 SEC31B SELENBP1 SELENOP SEMA3C SEMA4G SEMA6C SEMA7A SEMG1 SERPINA3 SERPINA6 SERPINB5 SERPINB7 SERPINE1 SERTAD4 SEZ6 SFMBT2 SFTPC SGCA SGPP2 SH2D1A SH2D2A SH3BGRL2 SHISAL1 SHISAL2A SHROOM3 SIGLEC7 SIGLEC9 SIPA1L3 SIRPB1 SLA SLAMF8 SLAMF9 SLC11A1 SLC12A2 SLC12A3 SLC16A2 SLC16A7 SLC17A3 SLC19A1 SLC22A8 SLC23A1 SLC25A35 SLC27A2 SLC28A2 SLC2A12 SLC2A3 SLC30A2 SLC30A3 SLC38A3 SLC45A1 SLC46A1 SLC4A4 SLC51B SLC5A11 SLC5A9 SLC6A15 SLC6A2 SLC6A6 SLC7A2 SLN SMAD3 SMARCD3 SMG6 SMPD3 SMPX SNAI2 SNAP25 SNORC SNX1 SNX20 SNX22 SORBS2 SOX2 SOX8 SP5 SP7 SPATA13 SPATA31G1 SPDEF SPEG SPOCK1 SPOCK3 SPPL2C SPRR1A SPTBN4 SPX SRC SRL SSMEM1 ST14 ST18 ST3GAL6 ST6GAL1 ST6GALNAC1 ST6GALNAC4 ST8SIA4 STAB2 STARD13 STC1 STC2 STK32B STX11 STX1B SUGCT SULF2 SULT1A1 SULT1C2 SUSD4 SYDE1 SYK SYNE1 SYNE3 SYNPO2 SYT3 TAB1 TACSTD2 TAF6L TAGLN TANC2 TBC1D16 TBX5 TBX6 TBXAS1 TCAP TCF15 TCP11L2 TECTB TENM1 TENM2 TENT5A TEX101 TEX28 TFAP2C TFF1 TFF3 TGFB1I1 THAP11 THBS1 THRAP3 TIMP2 TIMP3 TINAG TJP3 TK1 TLCD3B TLL2 TM4SF20 TM4SF4 TM4SF5 TMC5 TMEM100 TMEM108 TMEM213 TMEM225 TMEM229B TMEM25 TMEM259 TMEM37 TMPRSS2 TMSB15A TMT1A TNC TNFAIP2 TNFAIP6 TNFRSF11B TNFRSF25 TNFSF8 TNK2 TNS4 TOM1L2 TOP3B TP53AIP1 TP73 TPM1 TPM2 TPSAB1 TPSB2 TRADD TRDMT1 TREH TREM1 TREX2 TRIM11 TRIM2 TRIM3 TRIM31 TRIM50 TRIM51 TRIM7 TRIM72 TRIM9 TRIML2 TRIOBP TRIQK TRPC7 TRPM6 TRPV4 TRPV5 TSPAN2 TSPAN7 TSPAN8 TSPY1 TSR3 TTC16 TTC39A TTLL9 TWF1 U2AF2 UBASH3B UCP2 ULBP2 ULBP3 UNC13A UNC13D UPB1 UPK1B UQCC5 USP51 VASN VAV3 VEGFA VEPH1 VIPR2 VNN2 VPS35 VSIG10L VSIR VSX1 VTCN1 VWA1 VWA3A WDR38 WFIKKN2 WIF1 WNT10B WNT11 WNT5A WNT6 WNT7A WSCD1 XKR6 XYLT1 ZAN ZBED2 ZBTB17 ZBTB7B ZCWPW1 ZNF185 ZNF214 ZNF316 ZNF503 ZNF518B ZNF653 ZNF697 ZNF827 ZNF835 ZNF853 ZSCAN18 ZSWIM8 ZZEF1

Column: npjsba20161-s3.xls-Sheet1-Unnamed_44
Caption: The feature-selected genes that switch activity between groups at each transition are listed in **Supplementary Table S2**  Click here for additional data file
Genes (1257): AANAT ABAT ABCA1 ABCC2 ABCC6 ABCC8 ABCG2 ABCG5 ABHD16A ABLIM1 ABLIM3 ABO ACKR1 ACKR3 ACOX2 ACRBP ACSL5 ACSM3 ADA2 ADAM11 ADAM19 ADAM22 ADAM28 ADAM7 ADAMTS15 ADAMTS6 ADAMTS9 ADAMTSL1 ADAMTSL2 ADGRF4 ADGRG1 ADGRG5 ADH1C ADH6 ADIRF ADRB1 AFAP1L2 AGBL1 AGFG2 AGR2 AHNAK2 AIF1 AKAP3 AKR1C1 AKT2 ALDH3A1 ALDH3B2 ALDH6A1 ALDOB ALOX15 ALPK2 AMBP ANG ANGPTL4 ANK1 ANK3 ANKRD2 ANKRD60 ANKRD9 ANKS4B ANLN ANXA13 AP3B2 APBB1IP APOA1 APOA5 APOC2 APOH APOM AQP3 AQP5 AQP7 ARHGAP18 ARHGAP22 ARHGAP30 ARHGAP4 ARHGDIB ARHGEF12 ARHGEF16 ARHGEF39 ARHGEF5 ARID5B ARL14 ARL4C ARRB1 ARRB2 ARVCF ARX ASB12 ASCL1 ASPM ASS1 ATAD2 ATP1A2 ATP2A3 ATP8A2 ATP8B3 AURKB AXIN2 BACH1 BAIAP2L2 BAIAP3 BBOF1 BCL11A BCL2A1 BCL2L10 BDKRB2 BEAN1 BEND4 BEND5 BIN1 BMP1 BMP2 BNC2 BOK BPIFB4 BSN BST1 BST2 BTK BUB1 BUB1B C10orf53 C10orf90 C10orf95 C11orf86 C14orf180 C1QA C1R C1S C1orf116 C1orf94 C20orf141 C21orf58 C3 C3orf52 C4BPB C5 C5orf46 C9orf152 CA9 CABP1 CABYR CACHD1 CACNA1D CACNA1H CACNB1 CACNB2 CACNG1 CACNG4 CADM3 CADM4 CALHM6 CAMK1G CAMK2B CAMK2D CAMKK1 CAMTA1 CANX CAPG CAPN13 CASQ2 CASS4 CAVIN2 CBARP CBY2 CCBE1 CCDC106 CCDC13 CCDC138 CCDC159 CCDC24 CCDC3 CCDC80 CCDC85A CCL20 CCL22 CCL26 CCN1 CCNB1 CCNE2 CD276 CD300A CD300LF CD59 CD72 CD84 CD9 CDC20 CDCA3 CDH1 CDH11 CDH12 CDH17 CDH2 CDHR5 CDK14 CDK9 CDKL2 CDKN1C CDKN3 CDX2 CDX4 CEACAM1 CEACAM5 CEACAM6 CEACAM7 CEBPD CELF3 CEMP1 CENPE CENPM CEP41 CFAP251 CFAP43 CFAP96 CFB CFH CFI CGN CHAD CHN2 CHP2 CHRNA3 CHRNE CHST11 CIB2 CILP2 CIMAP1B CITED2 CLCA1 CLCN5 CLCNKB CLDN2 CLDN7 CLIC3 CLMB CLMP CLRN3 CMTM1 CMTM3 CNIH3 CNKSR3 CNN1 CNTN1 CNTN2 CNTNAP1 CNTNAP2 COA1 COG1 COL15A1 COL1A1 COL22A1 COL4A1 COL4A2 COL5A1 COL6A3 CORO2B COXFA4L3 CP CPB1 CPB2 CPLX2 CPT1A CPT1C CPVL CPXM2 CRB1 CREB5 CRX CRYBB1 CRYBB2 CRYM CSPG5 CTAG2 CTHRC1 CTLA4 CTTN CTTNBP2 CXCL12 CXCL16 CXCL2 CXCL3 CXCL5 CXCR4 CYGB CYP1B1 CYP27C1 CYP2S1 CYP3A5 CYP3A7 CYP4F11 CYP4F2 CYP4F3 CYRIA CYTIP DAAM1 DAB1 DACT1 DAZL DCAF1 DCDC2 DDA1 DDC DDX49 DEFB1 DEFB121 DENND6B DEPDC1 DEPDC1B DEPP1 DEPTOR DGKQ DHRS2 DHRS3 DHRS7C DIP2A DKK2 DKK3 DKKL1 DLC1 DLEC1 DLGAP2 DLGAP5 DMPK DNAH1 DNAH10 DNAH11 DNAH2 DNAI2 DNAI3 DNAJA4 DNAJB5 DNAJC15 DNAJC22 DOCK2 DOCK4 DPP4 DPPA5 DPT DRD4 DSE DUSP10 DUSP6 DUX1 DYNLT5 EBF1 EBF2 EDNRB EEF1AKMT2 EFCAB6 EFEMP1 EGFR EGR2 EGR4 EHF EIF4E ELANE ELF3 ELK1 EMP1 EMP2 ENC1 ENO3 ENPP1 EPB41L2 EPCAM EPHA4 EPHB1 EPHB2 EPN3 EPPK1 EPS8L3 ERBB3 EREG ESAM ESCO2 EVA1C EVI5L EXD3 EXOC3L4 EYA1 EZHIP F13A1 F2RL2 F2RL3 F3 F5 FA2H FAAP100 FAM117B FAM131A FAM163A FAM43A FANCB FAT3 FBP2 FBXL12 FBXL22 FBXO32 FBXO41 FCER2 FCHSD1 FCRL4 FGA FGB FGF1 FGF18 FGFR2 FGFR4 FGG FGL1 FHIP2B FILIP1 FKBP1B FKBP5 FLRT2 FMN2 FMO5 FN1 FNBP1 FNDC5 FOS FOSB FOXA2 FOXE1 FOXK1 FOXM1 FOXN1 FOXP2 FOXRED2 FRMD1 FRMD5 FRMD6 FRMD8 FST FSTL1 FUT6 FYB1 FYN GABRA5 GAL GALNT18 GALNT4 GARIN3 GARIN5B GAS2 GASK1B GC GCAT GFRA1 GFRA2 GFRA3 GFRA4 GGT5 GGT7 GJB1 GK GLDC GLP1R GLS GLTPD2 GLYAT GLYCTK GMDS GNAS GNAT1 GNG4 GNLY GOLT1A GPAM GPC4 GPC6 GPD1 GPHA2 GPR135 GPR143 GPR15 GPR173 GPR52 GPR87 GPX2 GRB10 GRIA1 GRIA3 GRIK3 GRIN3A GRIP1 GRM5 GRTP1 GSN GSTA1 GSTM4 GSTT2 GTPBP1 GULP1 GXYLT2 GYG2 H1-7 H2AX HABP2 HACL2 HAL HAP1 HAS1 HAS2 HBEGF HCRTR1 HDAC5 HELLS HEMK1 HEYL HGF HHIPL2 HIF3A HIGD1B HIPK2 HIVEP3 HJURP HLA-DPA1 HMGA2 HMMR HOXA5 HOXB13 HOXD10 HOXD11 HOXD13 HPD HPSE2 HRH3 HROB HS3ST3B1 HSD17B14 HSF2BP HTR3C HTRA3 HTRA4 HYDIN ICAM2 ICOSLG ID2 IDUA IFI27 IFI30 IFIT1 IFITM1 IFITM2 IFITM3 IGF1 IGFBP1 IGFBP5 IGFBP7 IGFL1 IGFL2 IGL IGSF9B IKZF3 IL11 IL1RN IL32 IL6R INHBA INHBB INKA2 INPP4B INPP5D INSC INSL3 IQGAP2 IQSEC3 ISG20 ISLR ITGA11 ITGA2 ITGB4 ITGB6 ITIH6 IZUMO2 JADE2 JAK3 JARID2 JUN KALRN KANK1 KANK4 KAZALD1 KCNC3 KCNE3 KCNE4 KCNG1 KCNIP3 KCNIP4 KCNJ2 KCNJ5 KCNJ6 KCNK7 KCNMA1 KCNN3 KCNN4 KCNS2 KCTD11 KDM6B KEL KHDC3L KHDRBS3 KIAA1549L KIF11 KIF1A KIF20A KIF23 KIF27 KIF5C KIFC1 KIT KITLG KLF9 KLHL31 KLK13 KLK4 KLKB1 KNG1 KRT15 KRT4 KRT6A KRTAP4-12 L1CAM LAMA3 LAMC2 LCE3D LCN2 LCNL1 LCP2 LDLRAD4 LEF1 LEFTY2 LGALS13 LGALS2 LGI1 LGI2 LGR4 LHPP LILRA2 LILRB1 LILRB3 LIN37 LMCD1 LMF1 LMO7 LONRF1 LOX LOXL2 LPAR5 LPCAT2 LRRC69 LRRC8C LRRN3 LSAMP LSP1 LSR LTA LTB LTBP2 LTBP4 LTC4S LTF LUM LY6E MAF MAFB MAGI1 MAMDC2 MAN1A2 MAN2C1 MAOA MAP2 MAP4K1 MAPK12 MAPK8IP3 MARCO MARVELD3 MBOAT2 MCF2L MCM2 MCM5 ME3 MED26 MEX3B MFAP4 MGAM MGAT3 MIA2 MIB2 MICAL2 MITF MKI67 MME MMP1 MMP10 MMP11 MMP19 MMP2 MMP7 MMP9 MN1 MOB3B MOG MPRIP MRC2 MROH2A MS4A7 MSI1 MSMB MT1F MT1G MT1H MT1HL1 MT1X MTG2 MTMR8 MTNR1B MTSS1 MTUS1 MTUS2 MUC1 MUC13 MUC5AC MUC5B MUCL3 MUSK MVK MXD3 MYBL2 MYC MYCN MYH11 MYH14 MYL9 MYLIP MYLK MYO10 MYO16 MYOCD MYOZ3 NAGLU NASP NAV2 NCAPH NCDN NCF2 NCF4 NCR1 NCR3 NDNF NDUFS1 NEB NEK2 NEK6 NELL1 NEUROG2 NEUROG3 NFATC1 NFIX NGF NHLH1 NHS NKAIN3 NKD1 NKG7 NKX2-1 NLGN2 NLRP3 NMU NODAL NOG NOS1 NOS1AP NOX4 NOX5 NPAS3 NPFF NPTX1 NPY1R NR0B1 NR1H4 NR3C2 NR4A1 NR4A2 NR5A1 NR5A2 NRCAM NREP NRG1 NRL NRXN1 NRXN2 NSMF NTN5 NTS NUDT7 NUP62CL NUSAP1 NYX OBP2A ODAPH OGDHL OLFML2A OPCML OR1C1 OR51E1 OR51E2 OSBPL7 OSR1 OTUD1 P2RY2 P3H2 P3H3 P4HA3 PABPC1L PACSIN3 PAGE5 PAK5 PARD3B PAX3 PBX4 PCDH1 PCDH10 PCDH12 PCDH7 PCDHA10 PCDHA3 PCDHB13 PCDHGA10 PCDHGA11 PCDHGA3 PCP4 PDE11A PDE4A PDGFB PDGFC PDGFD PDGFRL PDILT PDK4 PDLIM4 PDLIM5 PDLIM7 PDPN PEAK1 PEAR1 PEG10 PERM1 PGM2L1 PHACTR1 PHLDB3 PI3 PID1 PIK3AP1 PIK3CD PKD1L2 PKDCC PKHD1 PLA2G5 PLAAT4 PLAC8 PLAT PLCXD2 PLD1 PLEK2 PLEKHO1 PLG PLIN5 PLSCR2 PLXDC2 PLXNA4 PLXNC1 PMEPA1 PODXL POFUT2 POSTN POU2AF3 POU3F3 PPARA PPARGC1B PPFIBP2 PPL PPM1J PPM1N PPP1R12B PPP1R13L PPP1R14A PPP1R14C PPP1R3D PRB4 PRDM1 PRDM8 PRELP PREX1 PREX2 PRKCG PRM2 PRR30 PRRX2 PRSS27 PSG3 PSMB8 PSMB9 PTGER2 PTGS2 PTN PTPN5 PTPRK PWWP2B R3HDML RAB26 RAB37 RABEP2 RALGAPA1 RALGPS1 RARRES1 RASGRF2 RASGRP1 RASGRP3 RASL10B RASL11B RASSF1 RAVER2 RBFOX3 RBP4 RCBTB1 RCN3 RDH10 RDH12 RDM1 RECQL4 REDIC1 RENBP RET REXO1 RFTN1 RGL4 RGR RGS3 RGS4 RGS6 RGS9BP RHBDD1 RHBDL1 RHBDL2 RHBG RHCG RHD RHEBL1 RHOB RHOBTB2 RHOD RHOU RIBC1 RIMKLB RIOK3 RMI2 RNASE3 RNASE4 RNASE6 RNF112 RNF43 ROBO3 ROR2 RTBDN RTN4RL2 RUNX2 S100A2 S100A7 S100B S100P S100Z S1PR5 SACK1D SALL4 SAMM50 SARDH SBF1 SCAMP5 SCARA5 SCG2 SCG5 SCGB2A1 SCGB3A1 SCGB3A2 SCIMP SCN4B SCNN1A SCRN2 SCTR SCUBE3 SDC3 SDK2 SEC14L2 SEC31B SELENBP1 SEMA3C SEMA7A SEMG1 SERPINA3 SERPINA6 SERPINB5 SERPINE1 SERPINE2 SERTAD4 SEZ6 SFMBT2 SGPP2 SGSH SH2D2A SH3BGRL2 SHB SHBG SHISAL2A SHROOM3 SIGLEC5 SIGLEC7 SIGLEC9 SIPA1L3 SIRPB1 SIX6 SLA SLAMF8 SLAMF9 SLC11A1 SLC12A2 SLC16A2 SLC16A7 SLC16A8 SLC17A3 SLC1A6 SLC22A8 SLC23A1 SLC25A35 SLC27A2 SLC28A2 SLC2A12 SLC2A3 SLC38A3 SLC46A1 SLC4A3 SLC4A4 SLC51B SLC5A11 SLC5A9 SLC6A15 SLC6A2 SLC6A6 SLC7A2 SLN SLPI SMARCD3 SMG6 SMIM24 SMPD3 SMPDL3B SNAI2 SNAP25 SNORC SNX1 SORBS2 SOX15 SOX2 SOX8 SP5 SP7 SPATA13 SPATA31E1 SPATA31G1 SPC24 SPDEF SPIDR SPOCK1 SPOCK3 SPPL2B SPRED2 SPRR1A SPSB4 SPTBN4 SPX SRC SRL SSMEM1 ST14 ST3GAL6 ST6GAL1 ST6GALNAC1 ST8SIA4 STAB2 STAG3 STARD10 STARD13 STC1 STC2 STK32B STOML1 STX11 STX1B SUGCT SULF2 SULT1A1 SULT1C2 SUSD4 SVEP1 SYDE1 SYK SYNE1 SYNE2 SYNE3 SYNGAP1 SYNJ2 SYNPO2 SYT1 SYT3 TACSTD2 TAF6L TAGLN TAL1 TANC2 TAS2R3 TBC1D16 TBX1 TBX5 TBX6 TBXAS1 TCF15 TCOF1 TCP11L2 TEC TENT5A TEX101 TEX29 TEX44 TFAP2C TFF1 TGFB1I1 THAP11 THBS1 THTPA TIMP2 TIMP3 TINAG TJP2 TJP3 TK1 TLCD3B TLE6 TLL2 TM4SF20 TM4SF4 TM4SF5 TMC5 TMEM100 TMEM108 TMEM121B TMEM225 TMEM229B TMEM25 TMEM259 TMEM37 TMEM72 TMPRSS2 TMSB15A TMT1A TNC TNFAIP2 TNFAIP6 TNFRSF11B TNFRSF25 TNK2 TNRC18 TNS4 TOM1L2 TOP3B TP53AIP1 TPM1 TPPP3 TPSAB1 TPSB2 TRADD TRAFD1 TRAK1 TREM1 TREX2 TRIM11 TRIM2 TRIM3 TRIM31 TRIM51 TRIM72 TRIM9 TRIML2 TRIOBP TRPM6 TRPV4 TRPV5 TSPAN2 TSPAN7 TSPAN8 TSPY1 TTC39A TTC9B TTLL9 UBTF UCP2 UGT2B4 ULBP2 ULBP3 UNC13D UPK1B UQCC5 VASH1 VASN VEGFA VIL1 VIP VIPR2 VNN2 VPS35 VSIR VTCN1 VWA1 VWA3A VWA5B2 WDR38 WFIKKN2 WIF1 WNT11 WNT4 WNT5A WNT5B WNT6 WNT7A WSCD1 XKR6 XYLB XYLT1 ZBED2 ZBTB17 ZBTB46 ZBTB7B ZCWPW1 ZNF185 ZNF316 ZNF471 ZNF491 ZNF503 ZNF653 ZNF688 ZNF697 ZNF76 ZNF835 ZNF853 ZZEF1

Column: npjsba20161-s3.xls-Sheet1-Unnamed_46
Caption: The feature-selected genes that switch activity between groups at each transition are listed in **Supplementary Table S2**  Click here for additional data file
Genes (1115): AANAT ABAT ABCA1 ABCC2 ABCC6 ABCC8 ABHD16A ABLIM1 ABLIM3 ACKR1 ACKR3 ACOX2 ACRBP ACSL5 ACSM3 ADA2 ADAM11 ADAM19 ADAM22 ADAM28 ADAMTS15 ADAMTS6 ADAMTS9 ADAMTSL1 ADAMTSL2 ADAMTSL3 ADGRF4 ADGRF5 ADGRG5 ADH4 ADH6 ADIRF AFAP1L2 AFMID AGBL1 AGFG2 AGR2 AHNAK AIF1 AKAP3 AKR1C1 ALAS2 ALDH3B2 ALDH6A1 ALDOB ALOX15 ALPK2 AMBP ANG ANK1 ANK3 ANKRD2 ANKRD9 ANPEP ANXA10 ANXA13 AP1M2 APBB1IP APOA1 APOE APOH APOM AQP3 AQP5 AQP7 ARHGAP18 ARHGAP22 ARHGAP27 ARHGEF12 ARHGEF16 ARHGEF5 ARL14 ARL4C ARRB1 ARRB2 ARRDC1 ARVCF ARX ASB12 ASCL1 ASPM ASS1 ATAD2 ATF5 ATP1A4 ATP8A2 ATP8B3 AURKB AXIN2 BACH1 BAIAP2L2 BAIAP3 BBOF1 BBOX1 BBS1 BCL11A BCL2A1 BCL2L10 BCL2L15 BDKRB2 BEAN1 BEND4 BEND5 BIN1 BMP1 BMP2 BNC2 BOC BOK BPIFB4 BRF1 BSN BST1 BST2 BTK BUD23 C10orf53 C10orf95 C11orf86 C14orf180 C16orf89 C19orf73 C1QA C1S C1orf94 C21orf58 C3orf52 C4BPA C5 C5orf46 C9orf152 CA9 CABP1 CABYR CACHD1 CACNA1B CACNA1D CACNA1G CACNA1H CACNB1 CACNB2 CACNG1 CADM4 CALHM3 CALHM6 CAMK1G CAMK2B CAMK2D CAMTA1 CANX CASQ2 CASS4 CBARP CBY2 CCDC13 CCDC157 CCDC169 CCDC24 CCDC3 CCDC80 CCDC85A CCL22 CCL26 CCN1 CD5 CD7 CD72 CD74 CD84 CD9 CDH1 CDH11 CDH12 CDH17 CDH2 CDH7 CDHR5 CDKL2 CDKN1C CDX4 CEACAM1 CEACAM6 CEACAM7 CELF3 CEMP1 CENPM CFAP251 CFAP43 CFAP96 CFB CFD CFH CFI CGN CHRM3 CHRNA3 CHRNB2 CHST11 CIB2 CITED2 CLCA1 CLCN5 CLDN2 CLDN5 CLDN7 CLIP3 CLMB CLMP CLPB CLRN3 CMTM1 CMTM3 CNIH3 CNN1 CNTN1 CNTN2 CNTNAP1 CNTNAP2 CNTROB COA1 COG1 COL15A1 COL22A1 COL25A1 COL4A1 COL4A2 COL5A1 COL5A3 COL6A3 CORO2B CP CPB1 CPB2 CPLX2 CPT1A CPT1C CPVL CRB1 CRISPLD2 CRLF2 CRX CRYAB CRYBA2 CRYBB2 CRYM CSPG5 CST1 CST2 CST4 CTSS CTTN CTTNBP2 CUL9 CXCL12 CXCL2 CXCL3 CXCL5 CXCR4 CYGB CYP1B1 CYP2S1 CYP3A5 CYP3A7 CYP4F11 CYP4F2 CYP4F3 CYRIA CYTIP DAAM1 DAB1 DACT1 DBF4B DCDC2 DDA1 DDC DDX4 DDX49 DEFB1 DENND6B DEPP1 DEPTOR DGKI DHRS2 DHRS7C DHX8 DIP2A DKK2 DKK3 DLC1 DLEC1 DLG4 DLL1 DMPK DNAH10 DNAH2 DNAJA4 DNAJC15 DOCK2 DOCK4 DPEP2 DPP4 DPPA5 DPT DRC5 DRD4 DSCC1 DSE DST DUSP10 DUSP6 DUX1 EBF1 EBF2 EDNRB EEF1AKMT2 EEIG1 EFCAB6 EFEMP1 EGFR EGR2 EGR4 EHF EIF2AK3 ELF3 ELK1 EML3 EMP1 EMP2 EMX1 ENC1 ENHO ENO3 ENPP1 EPB41L2 EPB41L4B EPB42 EPHA8 EPHB1 EPHB2 EPN3 EPPK1 EPS8L3 ERBB3 EREG EVA1C EVI5L EXD3 EXOC3L4 EZHIP F13A1 F2RL2 F2RL3 F3 F5 FA2H FAAP100 FABP4 FAM107A FAM117B FAM131A FAM163A FAM170A FAM53A FAT3 FBN1 FBP2 FBXL12 FBXL18 FBXL22 FBXO32 FBXO40 FBXO41 FCAR FCGBP FCHSD1 FCRL4 FFAR1 FGA FGB FGF1 FGF18 FGFR2 FGFR4 FGG FGL1 FHIP2B FILIP1 FKBP1B FKBP8 FLRT2 FMN2 FN1 FNBP1 FNDC4 FNDC5 FOS FOXE1 FOXK1 FOXN1 FOXP2 FOXRED2 FRMD1 FRMD6 FRMD8 FST FSTL1 FUT6 FXYD2 FYB1 GABRA5 GAL GALNT18 GALNT4 GARIN3 GASK1B GCAT GFRA1 GFRA3 GFRA4 GGT5 GGT7 GINS2 GJB1 GLDC GLTPD2 GMDS GNAT1 GNG4 GNLY GOLT1A GORASP1 GPAM GPC4 GPC6 GPHA2 GPR135 GPR143 GPR15 GPR173 GPR52 GPR87 GPRIN1 GPX2 GRAP GRB10 GRIA1 GRIA3 GRIK3 GRIN3A GRTP1 GSTA1 GSTM4 GSTT2 GTF2A1 GTPBP1 GULP1 GXYLT2 H1-7 H2AX H2BC13 HABP2 HAL HAS2 HBEGF HCRTR1 HCRTR2 HDAC5 HES1 HES2 HEYL HGF HHIP HHIPL2 HIC2 HIF3A HIGD1B HIPK2 HIVEP3 HJURP HLA-DMB HLA-DPA1 HMGA2 HMOX1 HOXA3 HOXB13 HOXD10 HOXD11 HPD HPSE2 HRH3 HSD17B14 HSD17B2 HSF2BP HTRA4 HYDIN ID2 ID4 IDUA IFI30 IFIT1 IFITM2 IGFBP1 IGFBP5 IGFBP7 IGFL1 IGSF9B IKZF1 IKZF3 IL11 IL32 IL36B IL6R INHBA INSC INSL3 INSM1 IQGAP2 IQSEC3 ISG20 ISLR ITGA11 ITGA2 ITGA2B ITGB4 ITGB6 ITGB8 ITIH6 JADE2 JARID2 JUN KALRN KANK1 KANK4 KAZALD1 KCNC2 KCNE2 KCNE3 KCNG1 KCNIP3 KCNIP4 KCNJ10 KCNJ16 KCNJ5 KCNK7 KCNMA1 KCNN4 KCNS2 KDF1 KDM6B KHDC3L KHDRBS3 KIAA1217 KIAA1549L KIF1A KIF1C KIF5C KIF6 KIFC1 KIR2DS2 KITLG KLHL31 KLK10 KLK4 KNG1 KRT15 LAMA3 LAMA4 LAMC2 LCE3D LCP2 LDLRAD4 LEF1 LGALS13 LGI1 LHX4 LILRA3 LILRB1 LILRB3 LIN37 LMCD1 LMF1 LMO7 LOXL2 LPAR5 LPCAT2 LRRC8C LSAMP LSP1 LSR LTBP2 LTBP4 LTC4S LTF LY6E MAF MAMDC2 MAN1A2 MAP2 MAP4K1 MAPK11 MAPK12 MARCO MARVELD3 MBOAT2 MCF2L MED26 MEIOC MEX3B MFAP4 MIA2 MIB2 MICAL2 MITF MKI67 MME MMP1 MMP10 MMP15 MMP2 MMP7 MMP9 MN1 MOB3B MPRIP MROH2A MS4A7 MSI1 MT1F MT1G MT1H MT1HL1 MT1X MTHFR MTMR8 MTSS1 MTUS1 MTUS2 MUC12 MUC13 MUC5AC MUC5B MUCL3 MVK MYBL2 MYC MYCN MYH11 MYH14 MYL9 MYLK MYO10 MYO1A MYOZ3 NAB1 NACC1 NASP NCAPH NCDN NCR1 NCR3 NDNF NDST1 NEB NEUROG2 NEUROG3 NFATC1 NFIX NGF NHLH1 NHS NIBAN1 NKAIN3 NKAIN4 NKD1 NKG7 NKX2-1 NKX6-1 NLGN2 NLRP3 NME8 NMU NODAL NOG NOS1 NOX4 NPAS3 NPFF NPFFR1 NPTX1 NPY1R NR0B1 NR1H4 NR3C2 NR4A2 NR5A1 NR5A2 NR6A1 NRCAM NREP NRG1 NRG2 NRL NRROS NRXN3 NSMF NTN5 NTS NUDT7 NUP62CL OBP2A OBSL1 ODAPH OLFML2A OLFML3 OR1C1 OR51E2 ORM1 OSBP2 OSR1 OTUD1 OTUD7A OXCT2 P3H2 P3H3 P4HA3 PACSIN1 PAGE5 PARD3B PAX3 PBX4 PCARE PCDH10 PCDH12 PCDH7 PCDHA10 PCDHA3 PCDHAC2 PCDHB13 PCDHGA10 PCDHGA11 PCDHGA3 PCP4 PDE4A PDGFC PDGFRL PDK4 PDLIM4 PDLIM5 PDPN PEG10 PERM1 PGM2L1 PID1 PIGG PIK3CD PKD1L2 PKDCC PKDREJ PKHD1 PKIA PLAAT4 PLAC8 PLCXD2 PLD1 PLG PLIN5 PLPBP PLPP4 PLXDC2 PLXNA4 PODN PODXL POFUT2 POSTN POU3F3 PPARA PPARGC1B PPFIBP2 PPL PPM1J PPM1L PPM1N PPP1R14A PPP1R1A PPP1R36 PPP1R3D PRB4 PRDM8 PRELP PREX1 PREX2 PRM2 PRPF31 PRR30 PRRT1 PSG3 PSMB8 PTGDR2 PTGER2 PTGS1 PTGS2 PTN PTPRN2 PWWP2B R3HDML RAB26 RAB37 RABEP2 RAC3 RAD54L2 RARRES1 RARRES2 RASGRF2 RASGRP1 RASL10B RASL11B RASSF1 RAX RBBP6 RBFOX3 RBP4 RCBTB1 RCCD1 RCN3 RDH10 RDH12 RDM1 RECQL4 REDIC1 RENBP RET REXO1 RGCC RGL4 RGR RGS12 RGS4 RGS6 RHBDD1 RHBDL1 RHBG RHCG RHD RHOB RHOBTB2 RIBC1 RIBC2 RIMKLB RIPOR3 RMI2 RNASE3 RNASE4 RNASE6 RNF112 RNF43 RNF8 ROBO3 ROR2 RPL13 RTF2 RTN4RL2 S100A2 S100A7 S100B S100Z S1PR5 SALL4 SBF1 SCARA5 SCG2 SCG5 SCGB1C1 SCGB2A1 SCGB3A2 SCIMP SCNN1A SCUBE3 SDC3 SDK2 SEC14L2 SELENBP1 SELENOP SEMA4G SEMG1 SERPINA6 SERPINB5 SERPINB7 SERPINE1 SGPP2 SH2D2A SH3BGRL2 SHB SHBG SHROOM3 SIDT1 SIGLEC7 SIPA1L3 SIRPB1 SIRPG SIX6 SLA SLAMF9 SLC11A1 SLC12A2 SLC12A3 SLC16A2 SLC16A7 SLC16A8 SLC17A3 SLC1A6 SLC23A1 SLC25A35 SLC27A2 SLC28A2 SLC2A12 SLC30A2 SLC30A3 SLC45A1 SLC46A1 SLC4A3 SLC4A4 SLC51B SLC52A3 SLC5A11 SLC5A9 SLC6A15 SLC6A2 SLC6A6 SLC7A2 SLN SLPI SMARCD3 SMG6 SNAI2 SNAP25 SNX22 SORBS2 SOX15 SOX2 SP5 SPATA31E1 SPATA31G1 SPDEF SPEG SPIDR SPOCK1 SPOCK3 SPPL2C SPRR1A SPSB4 SPTBN4 SPX SRC SRL ST14 ST18 ST3GAL6 ST6GALNAC1 ST8SIA3 ST8SIA4 STARD13 STC1 STC2 STK32B STX11 STX1B SUGCT SULF2 SULT1A1 SULT1C2 SVEP1 SYCE1 SYNE1 SYNGAP1 SYNJ2 SYNPO2 SYT1 TAB1 TACSTD2 TAGLN TAL1 TAPBPL TAS2R3 TBC1D16 TBX1 TBX5 TBX6 TBXAS1 TCAP TCF15 TCN1 TCP11L2 TENM1 TENM2 TENT5A TEX28 TEX29 TEX44 TFF3 TGFB1I1 THBS1 THRAP3 THTPA TIMP2 TIMP3 TINAG TJP2 TJP3 TK1 TKTL1 TLCD3B TLL2 TM4SF20 TM4SF4 TM4SF5 TMC5 TMEM100 TMEM108 TMEM213 TMEM225 TMEM229B TMEM37 TMT1A TNC TNFAIP2 TNFAIP6 TNFSF8 TNK2 TNRC18 TNS4 TOM1L2 TP53AIP1 TPM1 TPM2 TPPP3 TPSAB1 TRADD TRAFD1 TRAK1 TREM1 TRIM11 TRIM2 TRIM3 TRIM31 TRIM51 TRIM7 TRIM72 TRIM9 TRIML2 TRIOBP TRIQK TRPC7 TRPM6 TRPV4 TRPV5 TSPAN2 TSPAN7 TSPAN8 TSPY1 TSSK6 TTLL9 TWF1 U2AF2 UBASH3B UBR3 UCP2 ULBP2 ULBP3 UNC13A UPB1 UPK1B UQCC5 VASH1 VASN VAV3 VEGFA VIL1 VIPR2 VNN2 VPS35 VSIG10L VSIR VSX1 VTCN1 VTN VWA1 VWA5B2 WDR38 WIF1 WNT10B WNT4 WNT5A WNT5B WNT6 WNT7A WSCD1 XKR6 XYLB XYLT1 ZAN ZBED2 ZBTB17 ZBTB46 ZDHHC18 ZNF185 ZNF316 ZNF471 ZNF503 ZNF518B ZNF653 ZNF688 ZNF76 ZNF827 ZNF853 ZZEF1
